Gene lists read by software from the paper's tables and supplementary files (Rummagene). Names were converted to human gene symbols, whatever the organism studied; row order is not kept.

Genes (34): EZH2, CEBPA, ASXL1, KRAS, DNMT3A, RIT1, SF3B1, NPM1, CALR, SRY, DDX41, PPM1D, HRAS, NRAS, PTPN11, STAG2, RUNX1, UBTF, CBL, MPL, ZRSR2, TET2, UBA1, FLT3, IDH2, SRSF2, BCOR, JAK2, NF1, BRAF, TP53, WT1, U2AF1, IDH1
Column: BJH-207-1953-s001.docx-0-Gene

Genes (7): KRAS, JAK2, NRAS, BRAF, FLT3, IDH1, IDH2
Column: BJH-207-1953-s001.docx-1-Gene

Paper: PMC12624157
